Paper: PMC5299838
Source: Rummagene, which extracts columns of genes from supplementary tables. Genes are given as human symbols even where the study used another organism, and not in the table's order.

Column: srep42185.nxml--Closest_gene
Caption: our Italian series, we used logistic regression adjusting for sex, age, and smoking habit (**Table 2**)  SNPs associated with lung adenocarcinoma risk in logistic analysis (P < 0.05) in the Italian series of lung adenocarcinoma patients (n = 823) and healthy controls (n = 779)aCLPTM1LSLC30A8DLSTIREB2CHRNA5CHRNB4-CHRNA3CHRNB4CYP2A6
Genes (7): CLPTM1L, CHRNA5, CYP2A6, SLC30A8, IREB2, DLST, CHRNB4
